Source: Rummagene, which extracts columns of genes from supplementary tables. Genes are given as human symbols even where the study used another organism, and not in the table's order.

Genes (20): ANAPC1 BUB1 CCNB2 CDC20 CDC25A CDCA3 CDCA5 CDCA7 CDCA8 KIF2C KMT5A MIS18A NCAPD2 NCAPH SPC25 TUBA1B TUBA1C TUBB UBE2S ZWILCH
Column: 41598_2024_72174_MOESM1_ESM.pdf-3-Gene_Symbol

Paper: PMC11408696
